Paper: PMC8044962
Gene lists read by software from the paper's tables and supplementary files (Rummagene). Names were converted to human gene symbols, whatever the organism studied; row order is not kept.

Column: Table_1.XLSX-Primers_list-Details_of_primers_used_for_RT-qPCR_analysis
Caption: (Pfaffl et al., 2004). A list of all primers used can be found in **Supplementary File 1**  Click here for additional data file
Genes (10): TET1, IGF2R, DNMT1, GAPDH, SF3A1, DNMT3B, CDKN1C, ACTB, GNAS, HPRT1
